Source: Rummagene, which extracts columns of genes from supplementary tables. Genes are given as human symbols even where the study used another organism, and not in the table's order.

Genes (10): BHLHE40, BHLHE41, BMAL1, CLOCK, CRY1, CRY2, NPAS2, PER1, PER2, PER3
Column: ol-15-04-4185.nxml--Gene_abbreviation
Caption: analysis software (Molecular Biology Insights, Inc., Colorado Springs, CO, USA) and are listed in **Table II**  Primer sequences for clock genes used for reverse transcription-quantitative polymerase chain reactionPER1PER2PER3CLOCKBMAL1DEC1DEC2CRY1CRY2CKIεTIMNPAS2RORαREV-ERBαβ-actin

Paper: PMC5835870
